Paper: PMC2275244
Gene lists read by software from the paper's tables and supplementary files (Rummagene). Names were converted to human gene symbols, whatever the organism studied; row order is not kept.

Column: 1471-2105-9-63.nxml--Factor
Caption: We first examined whether any of 12**3**  Top Scoring Promoter TFBS Motifs Identified in Coding and Non-coding Strands. Top 1% and 5% Gene SetsLEF1TBPPEA3AHRNKX6-2AREB6SRYSOX-5E2FMYODFOXO1MYCMYBNF-E2HOXA4NKX2-5YY1GATAELK-1RFX1
Genes (16): FOXO1, ETV4, TBP, NFE2, MYC, MYB, AHR, RFX1, ZEB1, NKX2-5, LEF1, NKX6-2, HOXA4, YY1, SRY, MYOD1

Column: 1471-2105-9-63-S1.xls-Smith_et_al_meta-analysis_genes-HUGO
Caption: scatter plot of the S/N (x-axis) versus abs(S)/SD statistics (y axis) appears in Figure **1**  Additional file 1Top 1% and Top 5% Gene Sets from Meta-Analysis. The data provided represents the top 1% and 5% up- and down-regulated genes among the studies considered in our meta-analysis. The data are sorted by S/N, which is analogous to an estimate of average expression per study  Click here for file
Genes (1207): GREB1, LMNB1, NFE2L3, AMD1, KRT18, NPRL2, NUTF2, HAGH, PROM1, NDC1, ANKRD27, SYTL2, PHLDB3, LNX1, CYP4X1, MAP4K4, MED13L, LIPG, IL32, EML4, ANKRA2, PSMB9, DDA1, WDR5, PDE6B, KLHDC9, TTLL4, MBOAT1, CYP4B1, CLIC6, GPRC5B, SLC39A6, CRY2, CERS2, MCM6, RGS20, NPDC1, P4HTM, KRT16, PLOD3, ZPR1, GLCE, CREB3L2, IFT88, KRT23, SCGB1D2, CORO1C, E4F1, PTK7, CYB5R2, NCF2, DCTN4, DALRD3, TRMT10A, CALU, DRC3, RAD54L, GPRC5A, HECA, CHRNA5, RANGRF, COL9A3, CRYL1, JOSD1, CAP2, TMEM208, MYCBP, LARGE2, CPNE2, CHAD, CHST2, PAN2, ZMYND10, BOP1, CNKSR3, NBPF8, INPP5J, DNMBP, FADS2, MCM2, MAGI3, TBX3, ZNF580, SOCS1, WDR6, SRD5A1, UCK2, DKK1, TBC1D12, SPATA7, LIMA1, CREBL2, GALNT14, ITGB7, NSA2, MFHAS1, SNX3, DHRS4, TMEM39B, LAD1, TRIP13, SLC4A8, ZNF350, APPL2, DAPP1, IMPA2, PTAFR, NDRG1, EIF4E2, OSBPL7, BYSL, DSC2, TBC1D9, STMN1, CMYA5, CLIC4, COL4A5, CDC45, TPPP3, IGFBP2, CPA4, LMAN2L, ABAT, MALL, SFI1, TMEM51, PDIA6, PSAT1, TEX10, PCMTD2, SCHIP1, GLI3, SAR1A, RELB, MOAP1, TESMIN, FNDC3B, MSN, TBC1D13, STK17B, SLAMF7, GPR183, E2F1, DHX40, MLXIP, NHSL1, CERS4, TENT4A, ODAM, EFS, CDCA8, MELK, APPL1, ZNF462, PNMA1, PGBD5, NKAIN1, CXCL10, NME5, CALB2, SPATA20, EPHX3, NUF2, PANK3, SLC5A6, TBC1D7, UBE2S, TNFSF14, TCP1, NAT1, VEZF1, ASNS, DNMT3B, FSCN1, REEP6, CDCA3, SCCPDH, TMEM80, NMT2, TUBB3, RPP40, ZDHHC24, ELMO3, PSD3, SPCS1, CHEK2, STC2, SLC2A5, CACNG4, PARD6B, ADORA2B, TPBG, CTSV, SLTM, FUT7, ZNF180, ZNF587, BCL2, TOGARAM1, GLT8D1, GOLT1B, ECI1, GABRP, PKP1, GALNT7, RGS11, NME3, CELSR1, RHBDL1, RNF114, DLGAP5, APOBEC3B, GFOD1, AHNAK, LRRC8D, YWHAQ, BMAL2, PDCD1, RASL11B, SGK3, TPSB2, TSPYL5, SMCO4, PIGH, HIGD1B, POLR2L, PCSK6, SOX8, FMNL2, MID1, ATP1A1, GJA1, SPDEF, SLC15A3, DENND3, KCTD3, CD86, RRAS2, DNAAF11, SPIB, CLSTN2, VCAM1, ERBIN, COX4I1, PIM1, PRTFDC1, ARFGAP3, CILP, MCM10, BAIAP2L2, SYT17, MOCS2, HLA-B, IDO1, OMD, SLC29A3, SLC25A32, PHGDH, SLC1A1, C4B, PSMB4, HHEX, TOM1L1, OPN3, KATNIP, ANXA9, CYP26B1, RUNX3, PHYHD1, TJP3, ZNF20, TRAF3IP3, TRAK1, RSAD1, TTK, NFKBIE, NEGR1, QSOX2, UTP4, CSTB, PHF19, PCM1, LMO4, CHST12, LY6E, CXXC5, GMPR2, HLA-F, MPP7, STON2, SYNJ2BP, IFRD1, DNAH7, SLCO4A1, MCM7, DEPDC1, TIGD2, SLC24A1, CTR9, MYBL2, SCNM1, KDM4B, B3GNT3, CSNK1G3, ATP1B3, TMSB10, CD180, SHLD2, CDCP1, FAM89A, FUT3, MREG, IKBKB, HPN, CCNG2, NT5DC2, LAG3, ZNF304, ST14, DTX2, MLPH, YBX1, PER3, BTF3, TMEM131L, PLCG2, WDR12, TAP1, ACOT2, NUP93, BAIAP3, JRKL, HTRA1, NUDT16L1, TUSC2, SEC14L2, DCUN1D3, SLC30A9, DCPS, CDCA7, SLC7A5, UBE2E3, RASIP1, LRBA, DOK1, KIF23, CCDC51, HPSE, B3GNT6, CELSR2, COG2, SEC61A1, MUC16, SPOCK2, BCAS4, LAMB2, KLK5, LBR, MKNK2, ATP6V0A4, VNN2, PTTG1, DEK, CAMLG, DCXR, EFHC1, PIGG, SINHCAF, RTN1, GLUD2, UBD, MAPT, LRRC49, EVL, ABHD14A, RAB26, CXCL11, BHLHE40, SARAF, MSL3, LCN2, TMEM109, RNASE4, RAB11FIP3, TTC12, NMU, PPP1R3C, AKR7A3, GTSE1, TBCCD1, TNFRSF21, RASAL1, TGM5, TBX21, BACE2, LAMTOR3, CDKN2A, SAR1B, PTCD2, POU2AF1, YEATS2, DHRS2, WDR4, ETV7, KRT6B, LAPTM4B, TLR2, ACOT9, PUM3, ICAM1, BEND3, ADM, SLC19A2, DNAI7, PIGV, ALDH6A1, TCEAL3, ADCY1, IFI44, ADAMDEC1, QDPR, PRDX4, AMIGO2, TNFSF13B, CGRRF1, RAI2, ELMOD2, DPP8, CCDC106, CFAP20, SNN, SKP1, HMGB3, SEMA3C, GHDC, PLAAT1, NMI, RAB17, OCIAD1, P2RX5, ATL2, GALM, INTS12, ORC6, DNAI4, UGDH, ERLIN2, FOXA1, CYP39A1, PIMREG, CTSF, FXYD5, GNB4, PDZK1IP1, TNS2, PIM2, DHRS3, HEBP1, EGFL6, IRS1, PLIN2, EPM2AIP1, KIF20A, APH1B, TMCC2, RMDN3, CDC50B, KLK6, ZSCAN32, TSPAN13, E2F3, SMYD2, DYSF, NDUFAF1, POLR3K, AQR, MPZL1, STAC, DHCR7, PRR13, TCEAL1, THG1L, CHIC1, RTF1, PPRC1, PLA2G4A, SSBP3, MYB, CYTH1, ICOS, DYNC2LI1, PNPT1, RPH3AL, ZBED2, CIAO2B, SLPI, ANLN, TNFAIP3, CST3, GALNT6, ELOVL2, DONSON, CCND1, SLC16A6, CCL13, RHCG, CALCOCO1, IFT38, KIAA1328, CACNA1D, GLS2, DYNC2H1, PTGER3, ARL4C, SOD2, CALML5, DUS2, PFDN1, ZCCHC10, S100A11, HEXIM1, POLR2F, PLCXD1, GIMAP4, VAV3, MAGED2, RBM39, TTYH1, VLDLR, TMEM123, KMT5B, MMGT1, KIF4A, KRT6A, CTSC, COASY, DUSP2, LRP12, TFF1, DYNC2I1, MRPS27, BIN2, SLC22A5, WFS1, AGR3, LRIG3, KPNA4, PRAME, DDAH2, ARMC5, TSLIG3A, WDR19, TEAD4, THAP10, BMPR1B, NHSL3, PSME4, PLEKHG6, RNF170, MCCC1, PEX12, CHMP4A, LZTFL1, NCAPH, RGS2, ACE2, SNRNP35, RARRES1, PRRC2B, SPP1, PEX11A, ASAH1, TMEM132A, PLSCR4, LILRA3, SFXN2, HK3, METRN, PGM1, TCF7L1, VGLL1, TFF3, SLC6A14, COX6C, FAHD1, HSPA2, ST8SIA1, RALGAPA1, SDSL, HIF1AN, CHAC1, CDT1, SETBP1, LYN, IL15RA, NDC80, PPAN, CRIP1, CERS6, PRKD3, SLC40A1, HLA-E, ZFAT, SLC35C1, GSTM3, RBMS1, HOMER3, IRAK1, CHFR, AADAT, SPR, HERC5, MMP1, DEFB1, TFEB, C1QTNF3, GATAD2A, ADGRB2, RRP1, HSD17B4, SLC45A3, MPZL2, PNPLA2, LUC7L, SPHK1, DPH3, PITRM1, C1QA, HRK, HMGA1, RRAGC, IFT140, PDGFD, ANKS6, CBFA2T3, LETMD1, NRIP1, CSAD, EEF1A2, TGM1, TBC1D19, AURKA, PEX19, B3GNT7, ELF5, VPS37B, CPB1, COQ7, CCL8, AKR7A2, HMGCL, CHIC2, CHD6, MYO5C, LRIG1, ATPAF2, HDAC11, PRDM4, KLK7, VPS54, SERPINA5, TES, TMBIM4, KBTBD4, FCN1, TXNDC16, CYB5R1, GOLPH3L, TOX3, FOXM1, UPP1, KIF11, RAB30, PSMD2, SFT2D2, GTPBP8, SPRYD3, HEMK2, PDHA1, PPP1R18, TMC4, KLHL6, CXCR3, ARHGEF3, CA13, DDX19B, KIF13B, SLU7, KLHDC2, CROT, SSH3, NOTCH1, SLC35F2, NPY1R, DERL3, PELI1, SYTL4, HHAT, ART3, FBXO38, GPR37, CCR7, TTC7A, TFEC, ASB13, PCDH8, ANKMY2, SDHAF3, DNAAF1, CA9, KLHL7, FABP5, NFIL3, NBEA, ESR1, ARMC6, RIPK2, BCL2A1, FTCD, CNIH3, TK1, CTDSP1, COLGALT1, PBLD, NETO2, SPA17, SPTBN5, TUBA1B, HSDL2, GATA3, RAB29, CYP2B6, DTX4, SLC25A51, AKR1B1, SAMHD1, SUSD3, ZNF701, LMLN, KIF15, SIAH2, SLC25A13, LDHB, ENO1, ARHGAP32, LPIN1, PSMG1, BCOR, GSTA1, CBR3, SLC10A3, TPI1, EXD2, HDGFL3, SPAG5, RPP25, AR, EPHA2, PLTP, RHBDF2, PIGT, CENPA, SFRP1, ZBTB41, KIAA0319L, COX7C, GPR180, XBP1, PRNP, TMEM9B, OTUD7B, SIGIRR, ATP7B, PTP4A2, ELAPOR1, CDK2AP1, AURKB, ACTR10, TUBB6, DKC1, HOXB2, STIL, E2F8, RAB11FIP1, ELOVL5, MYO10, HLA-DOB, TPCN1, CHI3L1, UQCRH, GZMB, SRPK1, NUDT2, TLR8, AGGF1, GATA6, CEP55, ABTB2, FZD9, TSPAN33, INPP4B, CPEB3, SERPINB6, ABCA2, RERG, FBXL7, TPX2, RLN2, MEAK7, NMB, ZNF385B, CHRD, BAG2, ZNF443, USP18, PRDM1, RNF103, PLOD1, DNAJC12, PIGQ, AREG, RRM2, DDX39A, KLF11, CHST15, ADGRE2, AIM2, ABCF1, ALDH3A2, TMEM25, CCL20, GARNL3, MRAS, MTPAP, BTG3, FOXC1, PTPRT, TNFRSF11A, ARFIP1, RACGAP1, SEMA3B, SLC27A2, CHEK1, AGR2, EPB41L5, GADD45G, ACOT4, FADS3, GMPS, RHOT2, NECTIN2, CX3CL1, RIOK1, DOK3, GDF5, ILF2, SERF1A, KARS1, NFU1, CXCR4, FAM234B, P2RY6, NR2E3, MYRIP, MS4A2, CD2BP2, LRRC51, NRBF2, IL7, ZBTB16, KIAA0040, PPM1G, ARHGEF26, CD300A, TPRA1, MRFAP1L1, GPRIN2, CCNA2, LTB, ADGRG6, BBOX1, SOX11, SH3GLB2, REPS2, UGCG, ZNF302, ABCC10, PLSCR3, HEBP2, CDC25B, PAK1IP1, NCK2, LSM2, CCNQ, DUSP9, PERP, NUP50, FUT8, BCL11A, ADIPOR2, IGFBP4, FSTL3, ICE2, VPREB3, ATAD3A, PRKX, AQP9, DNALI1, ABCG1, FBP1, ELP2, EN1, CDH3, DDIT4, THSD4, ITM2C, BBS1, HDAC2, TLX3, YARS1, SOAT1, PADI2, CLCN4, SESN1, IGF2BP2, RAD17, NDUFA2, RGMA, CCNB2, RBM28, SHCBP1, PGR, TRPV4, FLT3, GBP1, BTD, STK32B, HSD17B8, TMBIM1, RASA1, CD82, ROGDI, BTRC, STUB1, RUNDC1, MANBAL, ABLIM3, GAPDH, SCUBE2, GSTP1, ZNF689, ZNF446, RPS27L, KIAA0232, EGLN2, PIP, PARP12, B4GALT5, LGALSL, RPL39L, SREK1, NUP205, MAGED4, MATN3, STOX2, GAPDHS, COPZ1, FABP7, PPIP5K2, CCR1, NFIB, PLSCR1, RNASEH2A, GTPBP4, AARS1, IMPACT, TMEM40, CSRP2, DEPTOR, TBX19, ERBB4, BBS4, PGPEP1, SLC7A2, LAX1, SLAMF8, FRAT1, GAMT, KIF12, S100A6, PIK3AP1, TRAPPC8, ETNK2, LILRB2, CISH, CCDC191, POLR3GL, TP53INP1, MICALL1, MFSD2A, PAX6, GALNT10, STEAP3, GALK1, KCNN4, ETFDH, MARCO, TIGD6, ZSWIM5, CA12, TRPS1, FBXL5, ADCY7, HYOU1, TBC1D22B, SCRG1, MCCC2, VSIG4, TMEM176A, ARHGEF4, CCL18, TTYH3, POLQ, TXNDC5, NRIP3, ZFYVE21, PIEZO2, KCNK6, BAG1, SH2D2A, PTDSS1, MAN2B2, CARM1, IMPDH2, FMNL1, ABCA3, SH3BGRL, MMP12, SNRPA1, PFDN2, MYL5, CYB561D2, CRYAB, MALT1, ARL3, CEBPB, DMXL1, NUCB2, KIFC3, TRIM29, ANGPTL1, TMEM45A, KIF2C, ASS1, ZNF236, RIPK4, HSPA12A, S100A9, FPR3, NEIL1, ATRNL1, NDFIP1, RAMP1, SLC2A6, S100A8, CEP126, UBL3, GLRB, COQ5, TESK2, ABCD3, NANOG, NOP53, SMG5, OVOL2, YBX3, APBB2, CST4, PLEKHF1, CACNA2D2, ZMAT1, CCL4, SLC12A8, COMMD10, PLEKHF2, ECI2, MKS1, MTHFD1L, RNASEH1, ME1, MCM5, RAP2B, AGTR1, MRPS30, MACROH2A2, PPP1R26, MAST4, EIF4EBP1, EXOC6, RHOB, LAMP3, BBC3, CDC20, ATOSA, FYCO1, ZNF606, MMP7, PREX1, PRSS23, CBS, MICU2, SPC25, TEX264, AFF3, SUN2, SEMA3G, MSI2, KRT7, KCNK5, DIXDC1, UGT8, EID1, KRT4, LY6D, ME3, TSPAN1, CTPS1, TBK1, TTC13, DYNC1LI1, MINDY1, BIRC5, UEVLD, MAP7D1, UGGT1, ISOC1, BECN1, SIGLEC9, CXCL1, JPT1, AKR1B10, CRNKL1, SNX20, TRIM45, SHOC2, ACADSB, TMC5, CASD1, DNAJB11, HSFX1, IL6ST, TCEAL4, CHMP2A, HSF1, MRTFB, CCNE1, HNRNPH2, WARS1, SHMT2, EXO1, IL27RA, PFKP, DYNLRB1, SORD, TRIM2, NABP1, PDK1, SRP14, ASPM, GPD1L, POLI, SIT1, KLK8, SCPEP1, DACH1, MYBBP1A, RHOBTB2, RBKS, SLC25A19, HACD1, HSPB1, PSMD7, SLC43A3, SERTAD3, CBR4, EIF2B3, SOX10, BTG2, SLC9A6, MIA, BCL11B, NEDD4L, ODC1, UBE2V1, RSU1, C1GALT1, KLF5, COMMD3, CASZ1, HIVEP2, WWP1, IL20RA, BCAS1, HSD17B2, LRP1B, STK36, BATF3
